Paper: PMC8996570
Source: Rummagene, which extracts columns of genes from supplementary tables. Genes are given as human symbols even where the study used another organism, and not in the table's order.

Column: 13046_2022_2329_MOESM8_ESM.docx-0-Gene_Symbol
Caption: the chronic_acidosis_adaptation up-regulated signature (see Table S4) and the chronic_acidosis_adaptation down-regulated signature (see Table S**5**)  Additional file 8: Table S5. List of significantly down-regulated and differentially expressed genes associated with long-term adaptation of PDAC tumor cells to acidic pHe microenvironment
Genes (134): NQO1, IRAK2, KLHL4, MALL, WNT7B, FAM135A, OTUB2, MGAT4B, EFNB2, IFI44L, ENDOD1, RAB5C, TFAP2C, CALB2, CDC6, NHERF2, NET1, VPS35L, MYEOV, LIPT2, DNTTIP1, IL1RAPL1, BIRC3, RESF1, GRHL2, SH2B3, VCAN, COL6A3, JAG1, SLCO4A1, CACNG6, DCBLD2, C19orf33, STMN3, KLB, ITGA6, NFKBIE, PLEC, CYP2B6, FEZ1, MANSC1, WNT7A, CCND1, TIMM8B, MYO1D, ACSL5, DHX8, TLCD1, NCKAP5, GDA, PHLDA2, TESC, INAVA, IFT46, EI24, HSD11B1, UBD, STX11, F2RL1, ADGRF1, TNFRSF9, AFAP1L2, ANKRD18A, THSD4, GMFG, SULF2, NRIP1, VCAM1, TRNP1, KLF12, SIK2, SNX19, B4GALNT3, GATA6, SPRY1, ZC3H12C, ANKRD20A1, PSMC3IP, SFR1, ADGRG1, RGS2, FSCN1, RIGI, H2AC21, FAM107B, FAM20C, SPNS2, ITGA2, HROB, CST1, OAS3, FOSL1, BUD13, MLX, FRMD4A, RASEF, ANKRD1, KCNN4, ICOSLG, SORL1, RHOF, IFI35, LHX1, CD69, MMP1, TINAGL1, RHOJ, SNTB1, FA2H, PLAAT3, CNIH3, LTB, EPHA2, ARL4C, ABR, PLEK2, THBS2, HPCAL1, CDC42EP3, PLCD3, DHX32, RECQL, HMBS, RETREG3, STK39, ADIRF, RPL27, ROR1, ETV4, CFAP68, IFIH1, NFE2L3, NPAT, NT5E

Column: 13046_2022_2329_MOESM7_ESM.docx-0-Gene_Symbol
Caption: sets were created and annotated for functional inference: the chronic_acidosis_adaptation up-regulated signature (see Table S**4**)  Additional file 7: Table S4. List of significantly up-regulated differentially expressed genes associated with long-term adaptation of PDAC tumor cells to an acidic pHe microenvironment
Genes (70): PRRG4, FAM117B, PAM, MT1A, SNAPC1, MT1F, SLC6A15, LOX, POGLUT2, DEPDC7, ANKRD13A, MSMO1, INSIG1, LPP, EPAS1, DRAM2, PALLD, FBLN5, SERPING1, ZBTB38, MALT1, MMP19, TC2N, CA2, PTN, CTTNBP2NL, FOSL2, ZPLD1, NRAS, HIF1A, KCNT2, CYP24A1, THBS1, ANO2, CDK14, ADGRB3, PTGFRN, ECSCR, ACSL4, NTN4, OR5V1, MT1M, LIMCH1, TFPI, HLA-DMB, CTSC, STRIP2, CLDN16, OLFML2B, PSG1, EPB41, MRPL33, NFKBIZ, P3H2, EFEMP1, PRR16, SLIT2, VWDE, FLNC, ST6GALNAC5, CCDC80, NLGN1, LGR4, ST3GAL1, CFAP299, PSG5, IL7R, CLCC1, GSTM4, OSMR
